Paper: PMC11420830
Source: Rummagene, which extracts columns of genes from supplementary tables. Genes are given as human symbols even where the study used another organism, and not in the table's order.

Column: CAM4-13-e70249.nxml-TABLE_1-Total_n_658_60_0
Genes (19): APC, ARID1A, ATM, BRAF, CCND1, CDKN2A, EGFR, ERBB2, FGFR1, FGFR2, FGFR3, KIT, KRAS, MDM2, MET, MTAP, PIK3CA, PTEN, TP53

Column: CAM4-13-e70249.nxml-TABLE_1-Unnamed_3
Genes (10): ARID1A, ATM, BRAF, CDKN2A, ERBB2, KRAS, MAP2K1, MDM2, MTAP, TP53

Column: CAM4-13-e70249.nxml-TABLE_1-Colorectal_n_84_75_0
Genes (12): ATM, CDKN2A, ERBB2, FGFR1, FGFR2, IDH1, KRAS, MDM2, MTAP, PIK3CA, SDHA, TP53

Column: CAM4-13-e70249.nxml-TABLE_1-Unnamed_9
Genes (8): APC, ATM, BRAF, ERBB2, KRAS, MTAP, NRAS, TP53

Column: CAM4-13-e70249.nxml-TABLE_1-Lung_n_35_57_3
Genes (9): CDK4, CDKN2A, KDR, KIT, MDM2, MTAP, NRAS, PDGFRA, TP53

Column: CAM4-13-e70249.nxml-TABLE_1-Breast_n_28_65_1
Genes (8): ATM, CDKN2A, ERBB2, FGFR2, FGFR3, KRAS, PIK3CA, TP53

Column: CAM4-13-e70249.nxml-TABLE_1-Unnamed_18
Genes (5): ALK, EGFR, ERBB2, KRAS, TP53

Column: CAM4-13-e70249.nxml-TABLE_1-Unnamed_21
Genes (6): ERBB2, ESR1, FGFR1, FGFR2, PIK3CA, TP53
